Gene lists read by software from the paper's tables and supplementary files (Rummagene). Names were converted to human gene symbols, whatever the organism studied; row order is not kept.

Genes (28): FADS1 PBX2 CDSN PSORS1C1 RNF5 GGA3 SLC44A5 C4A PDLIM4 HLA-DMA MRPS7 PPP1R18 CXCR4 TUBB TMEM163 LCT APOM MCM6 OAS3 HLA-DPA1 SLC22A5 MAP3K19 NUP85 DARS1 ATF6B PHETA1 P4HA2 CCHCR1
Column: msae053.nxml-Table_1-Gene

Paper: PMC10962637
